Paper: PMC5925605
Gene lists read by software from the paper's tables and supplementary files (Rummagene). Names were converted to human gene symbols, whatever the organism studied; row order is not kept.

Column: Table_1.xlsx-Table_S1-CpGs-Unnamed_3
Caption: Click here for additional data file
Genes (1758): AARD ABAT ABCB4 ABCC8 ABHD12B ABHD3 ABL1 ABLIM1 ABLIM2 ABTB2 ABTB3 ACBD4 ACE ACHE ACKR3 ACOT11 ACOT7 ACOX2 ACOX3 ACSBG1 ACSF2 ACSS3 ACTN3 ACY3 ADAM11 ADAMTS12 ADAMTS9 ADAP2 ADARB2 ADCY1 ADCY4 ADD3 ADGRG1 ADGRL4 ADORA3 AEBP1 AFAP1L1 AFAP1L2 AFF1 AGRN AHDC1 AHNAK2 AHRR AIG1 AKAP12 AKAP13 AKAP19 AKR1B1 ALDH1L1 ALDH1L2 ALDH3A1 ALKAL1 ALOX12 ALOX15 ALOX5 ALPK3 ALX1 ALX3 ALX4 AMER3 AMIGO2 AMN AMOTL2 AMT ANGPT1 ANGPTL2 ANGPTL4 ANK1 ANKH ANKMY1 ANKRD29 ANKRD30B ANKRD33B ANKRD35 ANKRD45 ANKRD53 ANKRD6 ANKS1A ANKS1B ANO6 ANOS1 ANXA2 ANXA4 ANXA6 AOPEP AOX1 APBA2 APBB1 APC APCDD1 APOBEC3C AQP5 ARHGAP20 ARHGAP23 ARHGAP24 ARHGAP40 ARHGAP44 ARHGEF10L ARHGEF2 ARID5A ARK2C ARL10 ARL16 ARL3 ARL4C ARL5C ARL9 ARMCX4 ARPP21 ARSD ARSG ARVCF ARX AS3MT ASCL4 ASIC2 ASPNAT ASS1 ASXL2 ATOH1 ATP10D ATP11A ATP1B2 ATP2B4 ATRNL1 ATXN1 ATXN7L1 B3GAT1 B3GLCT B3GNT6 B3GNT7 B3GNT8 B4GALNT3 BABAM2 BAHCC1 BAIAP2 BAIAP3 BANF2 BARHL1 BARHL2 BARX1 BCAR3 BCAT1 BCKDHB BCL11B BCL2 BCL6 BCL9L BCOR BEGAIN BEND6 BEST4 BHLHA9 BHLHE40 BHMT BHMT2 BICC1 BICDL2 BIK BMAL1 BMP2 BMP4 BMP7 BMP8B BMPER BNC1 BNC2 BOC BOLA3 BRD4 BST1 BST2 BTBD16 BTG4 C10orf105 C12orf42 C1QL2 C1QL3 C1QTNF1 C1QTNF12 C1orf54 C1orf87 C1orf94 C2CD4B C2orf81 C6orf141 CA10 CA3 CACHD1 CACNA1F CACNA2D2 CACNA2D3 CACNB2 CALD1 CALHM2 CAMK2B CAMTA1 CANT1 CARMIL1 CARTPT CASP2 CASR CATSPER4 CAV1 CAV2 CAVIN1 CAVIN2 CAVIN3 CBLN4 CBX5 CCDC102A CCDC136 CCDC178 CCDC181 CCDC3 CCDC61 CCDC8 CCDC81 CCK CCNA1 CCND2 CCNJL CD1D CD200 CD248 CD34 CD40 CD44 CD82 CD8A CD9 CDC42BPB CDH23 CDH5 CDIP1 CDKN1B CDKN1C CDKN2A CDO1 CDX2 CDX4 CDYL CELF2 CELSR1 CFAP161 CFAP46 CFAP73 CFAP74 CFAP90 CFB CFL2 CFTR CGNL1 CHAD CHD5 CHL1 CHRDL2 CHRM2 CHRNB1 CHRNB4 CHRND CHST11 CHST3 CHST4 CHST6 CHST7 CIBAR1 CIT CITED1 CITED4 CKAP4 CLASP2 CLCN5 CLDN10 CLDN14 CLDN5 CLDN6 CLDN9 CLEC14A CLEC2L CLIC6 CLIP1 CLIP3 CLIP4 CLMB CLMP CLNK CLSTN1 CLVS2 CLYBL CMSS1 CMTM1 CMTM2 CNGA2 CNGA3 CNGB1 CNMD CNN1 CNN3 CNRIP1 CNTFR CNTN1 CNTNAP5 COL11A2 COL14A1 COL16A1 COL23A1 COL27A1 COL3A1 COL4A5 COL4A6 COL5A1 COL5A2 COL6A1 COL6A5 COL7A1 COL9A1 COL9A2 COMP COXFA4L2 CPA6 CPAMD8 CPEB1 CPED1 CPLX1 CPLX2 CPNE2 CPT1B CPT1C CPVL CRABP2 CRACDL CRACR2B CREB3L1 CRHR1 CRISPLD2 CRLF1 CRTAC1 CRTC1 CRYAB CRYGD CRYM CSGALNACT1 CSMD1 CSRNP1 CTDSP2 CTDSPL CTF1 CTNNA2 CTNND2 CTSA CTTNBP2 CUEDC1 CUL1 CUX1 CUX2 CX3CL1 CXCL1 CXCL14 CXCL2 CXCL5 CXCL6 CXXC5 CYB5R2 CYB5R3 CYBA CYP11A1 CYP1A1 CYP26C1 CYP27A1 CYP2A13 CYP2A7 CYP2W1 CYRIA CYS1 CYTH2 DAAM2 DAB1 DAB2IP DAGLA DAW1 DBNDD2 DBX1 DBX2 DCC DCPS DCTN1 DDIT4L DDN DDR2 DENND2B DENND5A DEPDC7 DGKB DGKG DGKI DGKQ DGKZ DGLUCY DHRS4L2 DIXDC1 DKK3 DKK4 DLEU7 DLG2 DLGAP1 DLL1 DLX2 DLX3 DLX5 DMC1 DMGDH DMRT1 DMRTA2 DNAH1 DNAH10 DNAJC6 DNASE2 DNM3 DNMT3A DOCK11 DOCK2 DOK7 DPF1 DPP10 DPP6 DPYS DPYSL4 DRAXIN DRC1 DRC11 DRD5 DSE DTNA DTX1 DTX4 DUOX1 DUOX2 DUOXA2 DUSP6 DYNLT4 DYNLT5 DYSF DZIP1 E2F8 EBF1 EBF3 EDIL3 EDNRA EEF1A2 EFCC1 EFEMP1 EFEMP2 EFHD1 EFNA2 EFNB1 EFNB3 EFS EGFL6 EGFLAM EGLN2 EGLN3 EIF4H EIF5A2 ELAVL2 ELF4 ELK3 EMILIN2 EMX1 EMX2 EN2 ENG ENPP2 ENTPD3 EOGT EOMES EPAS1 EPB41L3 EPHA10 EPHA4 EPHX3 EPS8L1 EPS8L2 EPSTI1 ERBB4 ERI3 ERICH6B ESAM ESPN ESPNL ESRRG ESYT3 ETNK2 ETV4 ETV6 EVA1B EVC2 EVI5L EVX2 EXT1 EYA4 F13A1 F2RL3 FABP3 FADS2 FAIM2 FAM110B FAM110C FAM124B FAM131A FAM162B FAM169A FAM171B FAM181B FAM184B FAM53A FAM78B FAM81A FARP1 FAXDC2 FBLN1 FBLN5 FBN1 FBN2 FBXL5 FBXL7 FBXO17 FBXO30 FBXO39 FCGRT FER1L5 FERD3L FES FEV FEZF2 FGD4 FGF11 FGF12 FGF13 FGF18 FGF19 FGF2 FGF5 FGF8 FGFR1 FGFR2 FGGY FHL3 FIBIN FJX1 FLNA FLOT1 FLRT2 FLT4 FMN2 FMNL1 FOSB FOXA3 FOXB1 FOXD4 FOXE3 FOXG1 FOXI2 FOXI3 FOXL2 FOXN4 FPGS FRMD6 FRZB FST FTL FUT2 FXYD5 FXYD6 FYN FZD10 FZD7 GABBR1 GABRA1 GABRA4 GABRE GAL3ST3 GALC GAPDHS GAREM2 GARIN5B GAS7 GATA3 GATA6 GCM2 GCNT2 GDAP1L1 GDF5 GDF6 GFI1 GFI1B GFRA3 GIMAP1 GIPC2 GIT1 GJA1 GJA3 GJA4 GLDC GLI2 GLI3 GLIPR1L1 GLIS3 GMDS GNAL GNE GNL1 GOLGA3 GPC4 GPC6 GPM6A GPR137B GPR149 GPR150 GPR173 GPR25 GPR37 GPR50 GPR68 GPR88 GPRASP1 GPRASP3 GPRC5B GPRC5C GPRIN2 GPSM1 GPX3 GPX7 GRAMD2A GREM1 GRHL1 GRHL3 GRIA3 GRIA4 GRID2 GRID2IP GRIP2 GRK5 GRM1 GRM6 GRM7 GSC GSDME GSN GSTM2 GSTM5 GSTP1 GSX1 GSX2 GTF2IRD1 GUCA1A GUCY2D H1-1 H3C12 H3C8 H4C13 H4C6 HAAO HAPLN3 HAPLN4 HAPSTR1 HAS1 HCN1 HCN4 HCRTR1 HDAC4 HDAC9 HES5 HEYL HFE HHIP HIF3A HIVEP2 HJV HLA-DOA HLA-F HLA-G HLF HMGA2 HMGCLL1 HOATZ HOPX HOXA3 HOXA7 HOXB3 HOXC11 HOXC4 HOXC8 HOXD1 HOXD13 HOXD3 HPCAL4 HPS1 HPSE2 HS3ST1 HS3ST2 HS3ST4 HS6ST1 HS6ST2 HSF4 HSP90AA1 HSPA4L HSPG2 HTR3A HTR6 HTRA3 HVCN1 ICAM4 ICAM5 ID4 IER3 IFFO2 IFI44L IFITM1 IFNGR2 IGF1 IGF2BP3 IGFBP2 IGFBP4 IGFBP7 IGSF21 IGSF9B IKZF1 IL17C IL17RD IL17REL IL1B IL21R INA INCA1 INTS6L IPCEF1 IQCE IQCN IQSEC1 IRAK3 IRF2 IRS4 IRX1 IRX5 ISL1 ISYNA1 ITGA11 ITGA4 ITGA5 ITGA7 ITGA9 ITIH5 ITM2A ITM2C ITPKA ITPKB ITPR1 ITPRIP ITPRIPL1 ITPRIPL2 IZUMO2 JAK3 JAKMIP2 JAM2 JDP2 JPH2 JSRP1 KANK4 KANSL3 KCNA4 KCNE3 KCNE5 KCNH2 KCNH6 KCNH7 KCNIP2 KCNJ15 KCNJ3 KCNK4 KCNK9 KCNMA1 KCNQ4 KCNS1 KCNS2 KCNS3 KCNV1 KCTD1 KCTD17 KDM2A KDM2B KDR KHDRBS3 KIAA0930 KIAA1217 KIAA1614 KIF1A KIF3C KIF5A KIF5C KIFC2 KIT KITLG KLF12 KLF13 KLF2 KLF8 KLHDC8A KLHL1 KLHL13 KLHL21 KLHL29 KLHL33 KLK10 KLK13 KRCC1 KRT222 KRT3 KRT7 KSR2 KY L1TD1 LAMA2 LAMP3 LAMP5 LAYN LBX1 LBX2 LDAH LDB1 LDLRAD2 LDLRAD4 LEF1 LEP LGALS1 LGALS3BP LGI1 LHX1 LHX2 LHX4 LHX6 LHX8 LHX9 LIG4 LIMA1 LIMCH1 LIME1 LINGO3 LIPE LIPG LMNA LMO2 LMO4 LMTK1 LMTK3 LMX1A LMX1B LONRF3 LOXL1 LOXL2 LOXL3 LPAR1 LPGAT1 LRCH2 LRFN5 LRMDA LRP4 LRRC10B LRRC14B LRRC17 LRRC34 LRRC36 LRRC3B LRRC4 LRRC43 LRRC55 LRRC8C LRRFIP1 LRRFIP2 LRRK2 LTBP2 LTBP3 LTC4S LTF LTK LURAP1 LUZP1 LVRN LY75 LYN LYPD1 LYSMD4 M1AP MACF1 MACROD1 MACROH2A1 MAD2L2 MAFG MAGI1 MAGI2 MAGIX MAL MAMDC2 MAML2 MAML3 MAN1C1 MANEA MAP1A MAP1B MAP3K12 MAP3K8 MAP7D2 MAPK10 MAPK15 MAPKBP1 MAPT MARCHF1 MARCHF10 MARCHF3 MARVELD1 MASP1 MAST1 MAT1A MATK MATN2 MBP MC5R MCAM MCC MCF2 MCF2L MCOLN2 MCRIP1 MDGA2 MED15 MEGF11 MEGF6 MEIS1 MEIS2 MELTF METTL24 MFAP4 MFGE8 MGARP MGMT MGP MICALL1 MKLN1 MKX MLXIPL MME MMEL1 MMGT1 MMP14 MMP2 MMP23B MMP25 MMP28 MN1 MNX1 MOB3B MOB3C MOS MPPED2 MRM1 MSC MSI1 MSI2 MSLN MSN MSRB2 MSX1 MT1A MTCL3 MTMR7 MTUS1 MX1 MXI1 MXRA7 MYADM MYADML2 MYBPC1 MYBPC2 MYCL MYF6 MYH14 MYL9 MYLK MYO15B MYO1B MYO1G MYO3A MYO7A MYO9B MYOF N4BP2L1 NAALAD2 NAALADL1 NAB1 NACAD NBEA NBEAL2 NBR1 NCAM2 NCKAP5 NCOR2 NCS1 NDNF NDRG2 NDST1 NEFM NELL1 NENF NES NEU1 NEURL1B NEUROD1 NFAM1 NFATC2 NFATC3 NFATC4 NFE2L2 NFIC NHLH2 NHS NHSL1 NID2 NIN NINL NIPAL4 NISCH NKAPL NKD1 NKX2-1 NKX2-3 NKX2-5 NKX2-6 NKX3-2 NKX6-1 NKX6-2 NLGN1 NNT NOD1 NOL4 NOTUM NOX4 NPBWR1 NPHS2 NPR3 NPTN NR0B1 NR1D2 NR1H3 NR2E1 NR5A2 NR6A1 NRG1 NRG2 NRIP2 NRK NRN1 NRXN1 NRXN3 NSD1 NT5C1A NT5E NTF3 NTN1 NTN4 NTNG1 NTNG2 NUAK1 NXN NXPH1 NXPH2 NXPH4 NYAP1 NYNRIN OAF OCA2 OLFM1 OLIG1 OLIG2 OLIG3 ONECUT1 ONECUT2 OPCML OR4K2 OR4N5 OSBPL5 OSMR OTX1 OTX2 OXGR1 OXT P2RX5 P2RX6 P3H3 PACRG PACSIN1 PACSIN3 PAH PALLD PALM PALM2AKAP2 PAPLN PAQR4 PAQR8 PAQR9 PARD3B PARN PARP15 PAX3 PAX5 PAX6 PAX7 PBX1 PBX2 PCBP1 PCDHB14 PCDHB15 PCDHGA2 PCDHGA4 PCDHGB5 PCSK1 PCSK1N PCSK5 PCSK6 PDCD1 PDE4B PDE4D PDGFRA PDGFRB PDLIM2 PDX1 PDXK PDZD4 PDZD7 PEAK3 PENK PER1 PFKP PGGHG PGLYRP2 PHACTR1 PHAF1 PHC2 PHLDA1 PHLDB1 PHOX2A PHOX2B PIEZO2 PIK3CD PITX3 PKDCC PKN3 PKNOX2 PLA2G3 PLAAT3 PLAAT5 PLAT PLBD1 PLCB4 PLCD4 PLCL2 PLD3 PLD5 PLEC PLEKHA4 PLEKHA6 PLEKHG3 PLEKHH2 PLEKHH3 PLEKHN1 PLEKHO1 PLOD1 PLPP3 PLPPR5 PLTP PLXNA4 PLXNC1 PMP22 PNMA2 PNMA8B PODN PODXL POLR1D POMGNT1 PON1 PON3 POPDC1 POU2AF1 POU2AF3 POU2F2 POU3F3 POU4F2 POU6F2 PPARGC1A PPM1H PPP1R12C PPP1R13L PPP1R14A PPP1R14C PPP1R16B PPP1R18 PPP2R2C PPT2 PRAP1 PRDM11 PRDM14 PRICKLE2 PRIMA1 PRKAG2 PRKAR1B PRKCB PRKCE PRKCZ PRKX PROK2 PROM1 PRR14 PRR15 PRR5L PRRT1 PRRT4 PRSS27 PSKH2 PSTPIP1 PTCH2 PTCHD4 PTF1A PTGER4 PTGS2 PTN PTPRF PTPRG PTPRJ PTPRN PTPRN2 PTPRS PTX3 PWWP3B PXDC1 PXYLP1 PYCARD QPRT QRFPR QTGAL RAB11FIP3 RAB11FIP4 RAB31 RAB33A RAB34 RAB8B RABGAP1L RAD51AP2 RAD51B RAI1 RAP1GAP RAPGEFL1 RARA RARB RARG RARRES1 RARRES2 RASA3 RASGEF1A RASGEF1C RASGRF1 RASL10A RASL10B RASSF1 RASSF10 RASSF2 RASSF5 RAX RBMS1 RBMS3 RBMXL2 RBP1 RBP4 RBPMS RBPMS2 REC8 RET RFLNA RFX1 RFX4 RFX7 RGMA RGN RGS19 RGS20 RGS22 RGS9BP RHBDF2 RHCG RHOQ RIIAD1 RIMS3 RIN3 RINL RIPK3 RIPOR2 RIPPLY2 RIPPLY3 RMDN2 RND2 RNF11 RNF152 RNF39 RNH1 ROBO1 ROBO4 ROPN1B RPS6KA2 RPS6KA3 RPTOR RSPH14 RTN4RL1 RUBCN RUNDC3A RUNX1 RUNX2 RUSC1 RUSC2 RXRA S100A16 S100A6 S1PR3 SALL1 SALL2 SAMD4A SAXO1 SBF2 SCD5 SCG5 SCGB3A1 SCNN1A SCOC SCRN1 SCRT2 SCT SCUBE2 SCUBE3 SDC1 SDC3 SDCCAG8 SDK1 SEC14L5 SEC23B SEMA4A SEMA5A SEMA5B SEMA6C SEPTIN4 SEPTIN5 SEPTIN9 SERP2 SERPINA12 SERPINB1 SERPINB9 SERPINE1 SERPINE2 SERPING1 SERTM1 SEZ6L2 SFRP1 SFRP2 SFRP5 SGCE SGIP1 SGMS1 SH2D3A SH3BP2 SH3KBP1 SH3PXD2A SH3PXD2B SH3RF3 SH3TC2 SHANK2 SHANK3 SHB SHC4 SHCBP1L SHF SHH SHISA9 SHOX2 SHROOM4 SIK1 SIM1 SIPA1L1 SIX2 SIX3 SIX6 SKI SKIDA1 SKOR1 SLC12A5 SLC12A8 SLC13A3 SLC15A1 SLC15A3 SLC16A11 SLC16A13 SLC16A2 SLC16A5 SLC17A8 SLC17A9 SLC18A2 SLC18A3 SLC19A3 SLC1A3 SLC20A2 SLC22A17 SLC22A3 SLC24A2 SLC25A2 SLC25A24 SLC25A39 SLC25A42 SLC29A1 SLC2A2 SLC2A3 SLC2A5 SLC2A9 SLC30A3 SLC34A2 SLC35D3 SLC35F3 SLC38A2 SLC38A3 SLC38A4 SLC43A2 SLC43A3 SLC44A4 SLC49A3 SLC4A11 SLC5A7 SLC60A1 SLC6A17 SLC6A18 SLC6A2 SLC6A3 SLC7A14 SLC7A3 SLC7A4 SLC8A1 SLC8A3 SLC9B2 SLCO4A1 SLCO4C1 SLFN11 SLIT1 SLIT2 SLIT3 SLITRK1 SLITRK3 SLITRK4 SMAD3 SMAD6 SMAD7 SMARCA1 SMG6 SMIM3 SMOC2 SNAP91 SNCA SNCAIP SND1 SNED1 SNRPF SNX21 SOBP SOCS3 SORBS2 SORCS1 SORCS2 SOSTDC1 SOX1 SOX11 SOX13 SOX17 SOX3 SOX7 SOX8 SP6 SPAG6 SPARC SPARCL1 SPART SPATA6 SPATS1 SPATS2L SPEG SPMIP5 SPMIP8 SPOCK2 SPOCK3 SPON1 SPRED3 SPRY2 SPRY4 SPSB4 SPTBN4 SQSTM1 SRCIN1 SRGAP1 SRGAP3 SRI SRPK2 SRPX SRPX2 SRRM4 SRSF5 SRY SSBP3 SSBP4 SSTR1 SSTR4 ST6GALNAC3 ST6GALNAC5 ST7 ST8SIA1 ST8SIA3 STARD8 STC2 STIM1 STING1 STK10 STK31 STK32B STXBP5L SULT1C4 SUN1 SUSD4 SV2A SVIL SYCN SYCP1 SYCP2L SYN1 SYNE2 SYNGAP1 SYNGR1 SYNGR3 SYNPO SYNPO2 SYNPO2L SYT6 SYT7 TAC1 TACC1 TACC2 TAFA3 TAFA4 TAGLN TAL1 TAMALIN TANK TAOK3 TASOR2 TBC1D1 TBC1D14 TBC1D16 TBC1D2B TBCD TBKBP1 TBR1 TBX1 TBX15 TBX2 TBX20 TBX4 TBXT TCAF1 TCEA2 TCEAL7 TCF21 TCF7L1 TDRP TEAD1 TEAD3 TET1 TET2 TF TFAP2A TFAP2B TFAP2E TFCP2L1 TFE3 TFPI TGFB2 TGM7 THBS4 THOC6 THY1 TIAM1 TIMP2 TIPE3 TJP2 TLCD3B TLX1 TLX2 TLX3 TMC2 TMEM100 TMEM106A TMEM121B TMEM132C TMEM132D TMEM176B TMEM178A TMEM196 TMEM255A TMEM35A TMEM47 TMEM51 TMEM91 TMLHE TMOD1 TMPRSS12 TMPRSS6 TMTC1 TNFRSF1B TNFSF11 TNFSF13B TNFSF4 TNK1 TNS1 TNS3 TOR4A TOX2 TP73 TPM1 TPM2 TPM3 TPM4 TPRG1 TPST1 TRABD TRABD2A TRARG1 TRH TRIB2 TRIL TRIM15 TRIM17 TRIM2 TRIM54 TRIM62 TRIM9 TRIP6 TRO TRPM1 TRPM3 TRPM4 TSHZ2 TSPAN10 TSPAN12 TSPAN14 TSPAN4 TSPAN5 TSPEAR TSPOAP1 TSSK6 TTBK1 TTBK2 TTC28 TTLL9 TTYH3 TUBA4B TULP1 TVP23A TXNRD1 UBXN10 UBXN2A UCHL1 UCN UCP1 UFSP1 UGT3A1 UGT3A2 UGT8 ULBP1 UNC5A UNC5B URAD USP44 UST VAMP5 VANGL2 VAX1 VAX2 VGLL4 VIM VIPR2 VMO1 VOPP1 VSIG10L VSNL1 VSTM2A VSTM2B VSX2 VWA5B1 VWC2 VWCE VXN WDR72 WDR86 WFDC2 WFDC5 WIPF1 WNK3 WNT16 WNT2B WNT3 WNT3A WNT6 WWC3 XKR6 XYLT1 YBEY YTHDF2 ZBTB17 ZC3H12D ZFHX4 ZFP36L2 ZFP42 ZFP64 ZFTA ZFYVE28 ZIC1 ZIC2 ZIC4 ZIC5 ZKSCAN7 ZMIZ1 ZMYND15 ZNF154 ZNF232 ZNF274 ZNF280B ZNF48 ZNF492 ZNF541 ZNF577 ZNF609 ZNF648 ZNF655 ZNF660 ZNF808 ZNF90 ZNRF2 ZSCAN12 ZSCAN20 ZYG11A

Column: Table_1.xlsx-Tables_S3-4_Pr_interactions-Unnamed_1
Caption: Click here for additional data file
Genes (146): ADAM2 ADAM28 ADRA1A ADRA1D AEBP2 AQP1 ARHGAP29 ARHGEF15 BAMBI BMP2 BMP4 BMP6 BMP7 BMP8B BMPER BMPR1A BMPR2 CATSPER1 CCDC89 CD53 CD81 CD82 CDH24 CER1 CES1 CHIC2 CHRD CLGN COCH COL11A1 COL11A2 COL13A1 COL2A1 COL3A1 COL5A1 COL5A2 COL9A2 COL9A3 COMP CR2 CTSK CXCL2 CXCL3 CXCL5 CXCL6 CXCR1 CXCR2 DDR1 DDR2 DDX27 DUT EED EFEMP2 ELK4 EMILIN1 EMILIN2 ESRRA ESRRG EZH1 FSD1 FST FSTL1 GDF2 GDF5 GDF6 GLRX2 GREM1 GREM2 GRIA1 GRN HLA-E HNF4G HOXA1 HOXA9 HSPG2 HTRA1 ID1 ID2 ID3 IDO1 IFI16 IFITM1 INHBE IQCN ITGA10 ITGA4 JAM2 JAML LGALS8 LMX1A LOXL4 LPAR2 LRP10 LSP1 LY6H MADCAM1 MATN1 MATN3 MDFIC MDK MGP MOS MS4A1 MSC MYF5 MYF6 MYO5B MYOG NID2 NOG NR0B2 NR5A2 NUP210 OC90 ODF1 ODF2 PCOLCE PDGFA PHPT1 PLEKHA1 PNRC1 PPARGC1B PPP1R16A PRELP PRKAA2 PRKACB PROX1 PTGFRN PTK2 PTPN13 RGMA SCEL SOSTDC1 SOX30 SPAG4 SPARC STING1 SYNGAP1 THBS2 TLL1 TRIP6 TWSG1 TXNIP TXNRD1 ULK1 VWA1

Column: Table_1.xlsx-Table_S5_DMRs-Unnamed_9
Caption: Click here for additional data file
Genes (380): ACBD4 ACHE ACSS3 ACTN3 ADAM19 ADAMTS9 ADAP2 ADCY4 ADGRL4 ADORA3 AKAP19 ALDH1L1 ALOX5 AMOTL2 ANAPC16 ANK1 ANKDD1B ANKMY1 ANKRD13B ANKRD53 ANKS1A AOX1 APC ARHGAP44 ARHGEF40 ARL9 ARMCX5-GPRASP2 ARX ASCL4 ASS1 B3GNT8 BAALC BCOR BHMT BHMT2 BICDL2 BOLA2 C1QTNF12 CA13 CACHD1 CACNB2 CAPG CARTPT CAV1 CAV2 CBX5 CCDC181 CD200 CD44 CD8A CDKN1C CDX2 CDYL CELF2 CFAP74 CFAP90 CFTR CHN2 CHST11 CIT CKLF-CMTM1 CLDN10 CLDN9 CLEC14A CLEC2L CLIP4 CLYBL CMSS1 CMTM1 CNRIP1 COL14A1 COL16A1 COL3A1 COL4A6 COL5A2 COL7A1 CORIN CPLX1 CPVL CREB3L1 CTNND2 CYBA CYP11A1 CYP26C1 CYP27A1 DAB2IP DAW1 DCTN1 DGKZ DGLUCY DIXDC1 DMRTA2 DNAH10 DOCK2 DPYS DRC1 DSE DTNA DTX4 DUOX1 DUOXA1 DUSP6 EBF1 EFEMP1 EFHD1 EFS EGFL6 EN2 ENPP2 EPAS1 EPHA10 EPSTI1 ESRRG EVC2 EYA4 FAIM2 FAM110B FAXDC2 FBXL13 FCGRT FERD3L FEV FGF13 FGFR2 FIBIN FILIP1L FUT2 GATA3 GATM GCM2 GDAP1L1 GFRA3 GIPC2 GJA1 GMDS GNAL GPR149 GPRASP3 GPRC5B GPX7 GRHL3 GRIA4 GSC GSTM2 GSTP1 H1-1 H3C8 H4C4 H4C6 HAPLN3 HDAC9 HES5 HIF3A HLF HOPX HOXA7 HOXC4 HOXC5 HOXC6 HPDL HPSE2 HS3ST1 HS3ST4 HSF4 HTRA3 HVCN1 IRAK1BP1 JSRP1 KCNH2 KCNK9 KCTD1 KIAA0930 KIF5C KLF12 KLF8 KLHL34 KLK10 KRT3 KRT7 LAYN LHX6 LHX9 LMF1 LPAR1 LRRC17 LRRC7 LTC4S LTK LY75 LY75-CD302 LYN MACROD1 MAGIX MAML1 MAP3K8 MAPK10 MCIDAS MEGF6 MEIS1 MEIS2 MFAP4 MGARP MNX1 MOB3B MSX1 MT1A MTCL3 MYO3A NAALAD2 NAV2 NBEA NBEAL2 NBR1 NFATC4 NKX2-6 NOL3 NR1H3 NR2E1 NR5A2 NRIP2 NRXN1 NUAK1 NXN OLIG3 ONECUT2 OSBPL5 OTX1 OXGR1 OXT PAH PARP15 PAX3 PCDHGA1 PCDHGA10 PCDHGA11 PCDHGA12 PCDHGA2 PCDHGA3 PCDHGA4 PCDHGA5 PCDHGA6 PCDHGA7 PCDHGA8 PCDHGA9 PCDHGB1 PCDHGB2 PCDHGB3 PCDHGB4 PCDHGB5 PCDHGB6 PCDHGB7 PCDHGC3 PCDHGC4 PDE4D PDGFRA PDXK PDZD4 PLD3 PLEC PLEKHH2 PON1 PON3 POU2AF3 POU6F2 PRKCB PROM1 PTCH2 PTPRN2 PTPRS RAD51AP2 RARA RARB RARG RASGEF1A RGS20 RHCG RINL RMND5A RNF152 RUNDC3A RUSC1 SALL1 SALL2 SCGB3A1 SCRT2 SEMA5B SERPINB1 SERPINB9 SEZ6L2 SGMS1 SHANK2 SHROOM4 SIX3 SKOR1 SLC13A3 SLC16A2 SLC16A5 SLC18A2 SLC19A3 SLC20A2 SLC2A3 SLC2A5 SLC34A2 SLC35G2 SLC38A4 SLC43A3 SLC44A5 SLC7A3 SLC8A3 SLITRK4 SLX1A SMIM10 SNCA SND1 SOSTDC1 SPARC SPART SPATA6 SPATS1 SPOCK2 SPPL2B SRXN1 SSTR1 ST6GALNAC3 ST8SIA1 SULT1A4 SYCN SYCP2L SYN1 SYT7 TAC1 TACC2 TAFA4 TAMALIN TBC1D30 TBX15 TCAF1 TCEA2 TET1 TF TFAP2B TIMP1 TIPE3 TLX1 TMEM100 TMEM106A TMEM255A TMLHE TNFRSF10C TPM4 TRIM54 TRIP6 TTBK1 TTC28 TTLL9 TUBA4A TULP1 TXNRD1 UCHL1 UCP1 USP44 USP6 VWC2 WFDC2 WNT3 XKR6 YBEY ZBTB46 ZFP36L2 ZFP42 ZFP64 ZMIZ1 ZNF154 ZNF232 ZNF274 ZNF577 ZNF776 ZSCAN12 ZSCAN20 ZYG11A

Column: Table_1.xlsx-Tablse_S6_CNV-Unnamed_11
Caption: Click here for additional data file
Genes (20): AGAP1 AMZ1 ANO5 CLDN10 CLIP4 CRACR2A DUOX1 DUOXA1 EVC2 GAREM2 KCNH2 KLHL34 KRT3 PLEC PNCK RASGEF1A RPTOR SLC34A2 STK32C TUBA3E
